Paper: PMC12871069 (part 1 of 2)
Gene lists read by software from the paper's tables and supplementary files (Rummagene). Names were converted to human gene symbols, whatever the organism studied; row order is not kept.

Column: NIHMS2130134-supplement-16.xlsx-human_e2_up-Gene_name
Genes (792): HK3, LRP2BP, ATP5IF1, CTTN, CACNG8, GK5, FAM219B, FBXW8, IL9R, BCL2L15, P2RY2, BIRC5, LRRC45, GNB1L, GFI1B, AZU1, ALDH18A1, XYLT1, ADGRG1, NT5C, PECAM1, PLEC, TGFA, CAMKK1, S100A6, TMEM273, C9orf40, LOX, C3orf22, CYTL1, HAAO, PODXL2, MZT2A, FBP1, SRPRB, RITA1, ADORA2B, LLGL2, HSD3B7, DACH1, NTAN1, RBL2, SHE, RGS9, TSPAN32, PLCB2, H3C3, SLC36A1, RAB44, ACOT11, FRAT2, TMEM14C, XXYLT1, MYADM, RMND1, PRTN3, ANXA9, NIBAN2, ACAP3, C2CD2L, HOPX, KIF20A, PDZD8, TP53I13, RFLNB, DNAH14, TKTL1, TMEM38A, TFDP1, CBX8, C15orf61, LILRA2, CHML, P2RY6, SMPDL3A, CFAP73, TOP2A, H4C6, FLNB, PGP, PLCD3, TLN2, GAPDH, ZNF831, CD52, GNAQ, TLE3, JDP2, ETV5, ST6GALNAC3, LBR, POU2F2, PAFAH2, SLC11A1, PLBD1, CKLF-CMTM1, ADAM15, ZNF443, PMP22, CTNNAL1, DACT1, DLGAP1, MINDY2, ARHGAP4, STK39, S1PR1, CISH, MMD, KIT, MAOA, JPT1, RAP1GAP2, DOP1B, GNG7, TTC22, MMP25, PLD3, PTPRE, MRC1, RNF125, GREP1, C1orf226, ORC6, H3C1, OXER1, CHST15, GIT1, CCND2, LRPAP1, GOLGA8O, ST14, CUEDC1, SLC28A3, FUZ, FAM124B, PIP4P2, SLA, TSC22D3, SPTBN1, MS4A3, NSUN5, SIGLEC9, MBNL2, JCAD, IL16, BCL2, CCDC86, ADO, RRS1, H2AC4, KBTBD6, PDGFD, NDFIP2, PGM2L1, ATP2B4, ZNF362, LTF, DDAH2, SLC29A1, CST7, SPN, IL1R2, RAMACL, CD200R1, GRB10, CPLX2, SLC26A6, BAHCC1, PBXIP1, CDA, LGALS1, NEK6, CLEC9A, COBLL1, TST, NACC2, LILRA1, CD36, H2AC16, TRIM65, PLD4, CPNE2, MAP2K6, TNNT1, SPNS3, HBEGF, ITM2C, RASAL1, CYP8B1, H4C3, CRACDL, CARD19, PITPNC1, MAP3K6, CCL17, GPR34, S100Z, H3C12, ZNF185, EEIG1, CYB5R1, ADHFE1, STX10, AIF1, EIF1AX, ALDH6A1, RGS14, CD151, DOK7, SLC25A29, SNAI3, OGG1, SIPA1L2, SLC17A9, PLA2G12A, SGMS2, HES6, MROH7, TTC9, DEPDC1B, GSR, NUDT4, MBP, PSD4, LAT2, NAALADL1, HYAL3, MYB, EEF2K, IGFBP7, KIF3C, NXPE3, TRPC6, PSTPIP1, OXT, PUS7, UBASH3B, HHEX, CD177, CORO1A, WNT5B, CYP7B1, ARRDC3, ADISSP, SH3BGRL3, GSTM2, ANPEP, SNRPN, CCR2, NCCRP1, TACSTD2, CACNG6, EBP, ELANE, CCDC85B, CRIM1, TOX2, RETN, MXD4, UNC5A, IL13, EPHB6, MZT2B, CMTM2, ZNF385D, ALAD, THBS4, P4HTM, PLA2G15, CEP85, CKLF, TPM1, QPRT, GOLGA8N, P2RX6, PPT1, MPZL2, NME1, CHST13, PRKCA, DHFR, CYP4F12, RRP15, TNFRSF12A, PTEN, ATP2C2, VWF, PROK2, NFATC2, MATK, MYO5B, SPRY2, DPY19L3, H2AC14, DEF8, LRRC1, HEATR6, AJAP1, IKBIP, TMCC3, C16orf54, LYPD8, TBC1D10C, NME4, MAST4, S100A12, NR2F6, CEP131, CHD1L, PTPN7, FAAH, EPN2, TARM1, EEIG2, CRIP1, MLC1, KCTD15, GOLGA8A, ITSN1, ZNF823, CCL24, ADTRP, C3orf38, AKTIP, SLC35B4, FAH, MMP9, BAMBI, COL4A1, KIF21B, KLHL3, AP1M1, ZSWIM7, DEFA3, CFAP119, IL33R, SLCO4C1, PTPN4, CHCHD7, ATP8B4, H1-5, ANXA6, ARHGEF17, CXCR1, CD101, MAML1, MPST, UBL4A, PDE7A, ENPP3, CLEC4C, RAMP1, KCNQ1, UNC119B, ZNF704, TSPO, MYOM1, IRS2, XBP1, PRNP, NHERF1, H2AC12, ID2, RASSF1, TWF2, GRID1, NDUFA12, MCOLN1, SPINT1, CCDC112, HMOX2, VSIG4, CXCR2, RPS6KA2, NT5DC3, CEP97, ARSG, CARD9, SYCP2, MGAT4B, ASRGL1, DOLPP1, H2AX, GLCE, SCPEP1, SELPLG, PHEX, TNFRSF10A, TMEM71, KBTBD11, HYAL1, PTP4A3, TGM2, LRP8, ICAM3, PALLD, PLB1, FGFR2, RXRA, ARL4C, BRI3BP, BICDL2, RNF166, NQO2, PHTF2, ACTN1, ANXA11, TOB1, ZCCHC17, RHOU, SCHIP1, SRGAP3, MGAT3, LTB, DGKZ, ACKR2, PPFIA4, ACAP1, SLC66A1, ENOSF1, H3C11, CRISP3, PXN, ADAM19, ASPH, C5AR1, FUCA2, TESC, INPP5A, RAB40C, BEGAIN, RUNX1, MINDY1, LONRF2, CDIP1, ROPN1L, FCN1, ARL4A, B3GNT8, PPM1M, OPLAH, GPAT3, CCL23, TNFRSF10C, GOLGA8R, KLF2, NLRP2, CLEC11A, IL18R1, CABIN1, C3orf18, CSRP1, NLRC3, BNC2, TGFBR1, PLAU, ARHGAP9, TBX1, IL1RAP, SFXN1, RNASET2, LCLAT1, TCFL5, SERPINB10, FFAR1, NFATC3, SLC7A8, ZNF792, PIK3CD, TIMP1, CENPE, TNFRSF10D, KCNK17, CHCHD10, NUDT16L1, CDK2AP1, CEP250, PRAG1, PAK1IP1, HMGN2, MAPK1, CEP43, PAQR7, FNBP1L, CEBPE, TUBE1, C1orf216, MAZ, CAMP, HRH2, SSBP2, KCNQ5, NCOR2, PCDH9, CD9, ITGA6, CCNF, TMC6, ATPSCKMT, PANX2, PLS1, PLP2, H2AC13, SLC2A1, SPP1, SLC45A3, ABCC5, MGAT4A, CKB, PADI4, NKX6-2, TGDS, SLC39A4, STXBP5, DOK3, CAMK1, H2AC7, S1PR4, BYSL, B4GALNT3, TBXAS1, DNAAF11, SLC39A10, RHOB, GMCL1, C11orf21, EPS15L1, CAMK2G, TRIM47, CAT, PIEZO1, SERPINB2, LRRC25, ZMYND11, EPX, RAB27B, TIAM1, CMTM1, ANKS6, AIFM3, QSOX1, IL17RB, BIN2, H1-4, CD180, CMTM7, LTC4S, CRHBP, AGFG2, IRF2BP2, AHR, GZMB, SIGLEC7, IL1R1, HYCC1, ESRP2, INAFM2, H4C1, GRAMD4, H2BC13, THRA, VCL, RASGRP2, PMVK, PNPLA6, CD93, GPAM, PIGX, GPR183, SLC47A1, H2BC11, SLC44A1, CALM1, IL6R, HPGD, BIVM, ABHD15, EXOC6, TCN1, PCOLCE2, IQSEC2, GALNT12, PPARG, PARVG, ZEB1, ACACB, ZNF589, CLMB, CCL22, TOGARAM2, FANCB, FSTL3, TNFSF13, MMP8, GFOD1, ITGAM, ZNRF3, SULT1B1, HSPA1A, CAB39, ABHD11, GGT5, DEF6, NPR3, H2BC3, RIPOR2, NDRG3, ADI1, LAPTM4B, PNPLA1, SNRNP25, DCPH1, CTU2, ZNF439, POLR3K, UBXN11, EGLN3, CNPY4, BACE2, H4C13, FCHO1, SLC18A2, KIAA1755, P2RY8, GNG2, SLC39A11, KCNAB2, CDH26, BIK, S100A4, C5AR2, EFR3B, MSI2, ANAPC15, GPD1L, ADK, PIK3R6, SEMA6B, MYCN, MAP3K21, LRRN1, TMC8, SLC24A4, CHDH, SLC38A1, GOLM1, ADAM11, RXFP1, DGKD, PDSS1, PPM1F, H4C4, ROGDI, S100P, GADD45A, ABCA2, SVIL, CPQ, SLC2A8, SOCS2, MAPK13, CTSG, COLGALT1, GSTM4, MFSD6L, TMEM218, GPR27, VSTM1, SLC25A40, ZMYND10, GGTA1, CCL2, GALNT6, HACD4, DOK2, POLR2L, DENND11, BPI, GLIPR1, KCNH2, RNF144A, ABCA13, PDP2, FAM217B, C3orf80, ANKRD34B, ZBTB47, PPP1R26, AKR7A2, TRAM2, NLRP12, BLM, TREML2, IGFBP2, FBN2, SCN4B, STAC, H2AC8, CORO2A, S100A10, PDK4, HCFC1R1, SYTL1, DEFA4, ANXA2, ITPKB, FCER2, FOLR3, ZNF35, ADRB2, RNASE2, MPO, GIPR, TUBGCP4, NFIA, PTX3, SLAMF6, IGF1R, YES1, BZW2, H2BC14, SNX25, CEACAM8, DCXR, CCND3, TNNI2, SMYD3, FCER1A, GOLGA8B, CEP85L, CSF2RA, MPHOSPH6, JCHAIN, CYSLTR2, SCP2, NUP210, MEAF6, H3C2, VKORC1, ABCC4, MRTO4, PTGDR2, AUH, ABHD5, ENPP1, NRROS, MTA3, HP, CYP1A1, B9D1, TNFRSF18, GALNT14, CD24, SLC4A8, PLAC9, ARHGAP6, LCN2, RASA3, CPVL, ABAT, FOXI1, CTNNBIP1, SNX21, LPAR1, NFE2, OLFML2B, MPZL3, SFXN5, TACC3, PRSS36, FUT7, MTFR1, SLC16A6, SIGIRR, SKI, SRPK2, RD3, CYP4F3, TUBA4A, SPNS2, RHBDD2, UBE2C, CD79B, MCEMP1, BBLN, H2AC17, SLA2, N4BP2, MAT2A, CENPV, MEGF6, FBXO45

Column: NIHMS2130134-supplement-16.xlsx-human_e1_up-Gene_name
Genes (1125): SCARF1, ZC3H12A, PLEK, S1PR2, JAK3, ST3GAL5, CCRL2, ZBP1, PARP12, CYB561A3, SCG3, MILR1, SYNPO2, CEP162, C5, SLC1A3, SOD2, EAF1, LIPN, EFCAB7, POLR3D, LRP12, PDCD4, WWC3, TIGD3, IFIH1, CBX7, ACO1, GK, BCL2A1, TNK2, KARS1, FERRY3, LIPJ, CEACAM3, APOL3, FBXO39, PHF11, STAT5A, CFB, AANAT, TXN, PLEKHA1, FMR1, CCND1, ARHGAP31, C9orf72, DOCK4, CALCOCO2, AGAP3, ERAP2, DRC4, PRELID1, MED21, TRIM25, IL6ST, PRPF40B, KCNJ8, CR2, VWA5A, HLA-F, SIPA1L1, OR2I1, AOAH, LRRC61, SLC8A2, ASCL2, IFITM1, ETV6, ZMIZ2, CLCN5, CPNE8, LRRC27, TRIM6, SLC11A2, SLPI, KIAA0040, SP100, PSTPIP2, CLOCK, LIPT1, PAPSS1, OTOF, USP18, L3MBTL3, NFKBIE, TLR7, VCPIP1, TOP1, EPSTI1, OAZ2, NRP2, GRIPAP1, CFLAR, PLA2G6, RAPSN, CEPT1, RIPK2, ADAT1, TECPR2, GNA13, OR52N4, TRIM26, WDR11, GCH1, BTNL9, CRACD, PSMA4, GPC5, LIPF, LRWD1, PARP9, IL7, LIPM, PARP10, RELB, MICA, LY6E, ZCWPW1, TGM1, RGS13, BATF2, LHFPL2, GYPC, SGPP2, RABGGTA, PFKP, PSMB9, FCER1G, ORM1, CHRNB2, HLA-DQA1, PELI1, CLEC4E, CYB5A, LRRC8C, TRIM22, SP140L, C19orf12, F3, CD7, HLA-DQB1, HLA-DQB2, SOAT1, TRIM69, GTPBP1, SMCHD1, NXT2, MX1, TNFAIP3, MYOF, CEMIP2, RNF144B, EXOC3L1, WLS, ATG7, IFNGR2, NAPA, GPR33, PLCD1, CD72, PLEKHO2, SPART, BCL3, ICAM1, SLC15A3, C1QTNF7, KCND1, FAM107B, IRF8, NECAP1, SCO2, TAGLN, FCGR2C, CYFIP1, KCNJ15, DKK4, SIDT1, OAS2, TESK1, SDC4, TLR1, SLC2A6, OR56B2, FCGR3A, NOC4L, B2M, SYTL3, TBX19, HFE, PIK3IP1, BAIAP2L1, COXFA4L3, SQOR, APOL1, KLHL5, LRRK2, SRPK3, CHI3L2, CLEC12B, HLA-DRB1, UTRN, GBP4, HDX, PLCB1, SMARCD3, CCDC191, TIFA, DDX60, RBCK1, NFAM1, GPR155, GBP1, TEP1, DDHD1, GBP2, LYSMD2, RAB12, AMIGO2, ANK3, SLC49A3, NUPR1, REC8, RDH14, SERPINB9, GBP5, VCAN, AP1AR, OAS3, AK4, DMXL2, TNFRSF1B, BTNL8, SLC68A1, P2RX4, ACHE, PLCXD2, IRF5, TNFRSF10B, SMAP2, MARCKS, NOD1, TMEM165, FSCN1, BTN3A3, SRI, PSME2, FCGR2A, APOBEC3F, CSTA, ST6GALNAC2, NUB1, STEAP3, FSTL4, XRN1, LGALS9, RHBDF2, CLIC4, IRF2, PARP11, ARID5B, PMAIP1, RAG1, PATL1, DUSP16, GATA2, GBP7, KCNS2, SRP19, OPTN, CCDC159, ETS2, PSMB8, IFITM3, SSTR2, CHMP5, TLR10, NID2, ENDOU, ASPRV1, FAM222B, PPP3CC, ESR2, PARP8, LIFR, BACC1, NEMP1, SAMHD1, ADAMTSL4, TMED7-TICAM2, DESI1, SLC8A1, PDRG1, CXorf65, FBN1, RUFY4, PI3, LIPK, RAB39A, SLC25A22, TBC1D30, TCAF2, ISOC1, SYNPO, SLC25A28, ZFP36, HIVEP2, ZNF438, INTS3, CRYBG1, USP42, C3AR1, RASGEF1B, PTGDR, NPTX1, CPT1B, SLC9A8, IDO1, TTC39B, CD83, RGL1, SMTNL1, CYBB, UVRAG, DZIP3, UBD, DCK, STK3, NR6A1, TECTA, IL5RA, CGAS, NCOA7, HMSD, GNB4, DTX3L, HLA-DPA1, PSMA2, NAMPT, SSBP4, IFIT3, PGLYRP4, TRIM21, DHX58, IKBKE, PLSCR1, RIC1, DNAJC1, TRIM38, HGF, CD274, TMEM268, PIK3R3, AGPAT5, ZNF532, ACAN, DYNLT3, ZNF609, SHISA5, NFKBIA, KRT23, IFIT2, CASZ1, NFKB1, RHD, TGIF2, KCNE5, CETP, CCNA1, LIMK2, NEB, CD14, SAMD9, CXCL11, GLDN, APOBEC3C, ELK4, DUSP3, CACNA1A, MCTP1, SPATC1, CCL5, CR1L, ADGRE5, SERPING1, SEPHS2, HEXD, IL23A, HLA-G, BAZ2A, CXCL10, VMP1, DHRSX, ERLIN1, FBXO6, DDX43, TNFRSF9, CNTLN, CCDC200, XIAP, MYH13, CLEC4D, PEA15, DUSP4, HBG2, TAP2, DPYD, TESK2, UBQLNL, ISG15, TMEM229B, SAMD4A, AKAP7, SMCO2, IL15RA, MAN2B1, RNF115, PDE7B, SLC30A7, KLF10, SECTM1, PLSCR2, DUSP5, RCN1, TENT5C, MLLT6, STOM, GM2A, HLA-DMB, AQP9, AP1S3, TAGAP, CD300A, SLC41A2, USF1, SH2B3, MCL1, FLVCR1, CHI3L1, CD2AP, ATP6V1B2, ZNF563, EXPH5, LAP3, ZNF267, MIA3, CHST12, TNFRSF4, ZBTB46, NDST2, CD40, APBA3, DUSP2, STN1, CDKN1A, DNAAF1, SAMD14, NQO1, NME8, MREG, MTG1, CD48, STAT3, LAMP3, CFH, RUFY3, ARID5A, IL12RB1, PDE4DIP, VAMP5, CPLANE1, SPATS2L, GABARAPL2, UBE2L6, APOL2, CES1, PLAUR, SLFN5, VPS13C, NLRP3, RFTN1, PRSS41, TRAF3, GBP6, AIDA, CTSS, HLA-DQA2, SLC20A1, PLIN2, VASH1, RMI2, TRAF1, KCNJ2, CD74, PANX1, NPC1, SLAMF8, COL4A4, PI4K2B, SCARB2, LRMDA, ASPHD2, DENND1A, ANKDD1A, PPP1R15A, LMTK2, MDGA1, ZDHHC23, JUNB, FAM135A, TRAFD1, IL13RA1, PLSCR4, C5orf15, STX3, ASAP2, NKIRAS1, MYBPC3, CDC42EP2, CNGB1, IL27, RPS6KC1, IRF9, CHST2, IL12RB2, TANK, CALCRL, BAZ1A, DSG2, NUP62, TNFAIP6, PSME1, IMMP2L, SLC8A3, DDX21, ERAP1, LMNB1, FCGR1A, STAT1, AGPAT3, MRPL14, NR4A2, IGSF6, POLD3, NANOS3, GAS7, KMO, NBPF9, USP9Y, RASGRP3, STX11, LPIN2, UBE2Z, TRAF2, PSMA5, TSPAN17, CBR1, CALHM6, CLEC7A, MTF1, NFKBID, EMC9, DNPEP, CXCR4, NUDCD1, CTTNBP2NL, SPATA21, TNFAIP2, PLAT, MAFF, BMAL2, DGLUCY, RHOC, GLS, HAVCR2, TMEM131L, MYL5, TRIM14, CDK20, IL15, IL1RN, SRGAP2, ARHGAP10, MANBAL, CFL2, POLB, CYREN, NUBPL, FHIP1A, EZH2, COL15A1, GSDMD, N4BP1, DISC1, HS3ST3B1, HAPLN3, IL32, SP110, DGKH, ZCCHC2, GPR84, TBCEL, TNS3, INSL6, TAPBP, SPPL2A, INPP1, ADAR, TRANK1, IDO2, ZNFX1, BANK1, CCR7, SLC24A1, SDHA, CACFD1, PRCP, GPR174, PLAGL1, FGD2, APOBEC3D, ZNF200, ETV7, LPL, PTPRC, CNDP2, FCRL6, AMER1, ANKRD13A, SPHK1, BBX, ATF3, PARP3, TLR2, DAPP1, MAML2, IFI6, FAM8A1, JADE2, C1QTNF1, IFI44, HCAR2, APOL6, CIMAP1B, ARHGEF11, PCGF5, UBE2E2, WSB1, TBC1D2B, FAM241A, NBN, IRF7, GSAP, N4BP2L1, ATP10D, SAT1, SCART1, NBPF19, MICU1, RHOQ, MYO1B, TAP1, SEMA4D, TVP23A, MBOAT7, PTGS2, ZNF618, MCF2, SCML1, BCL2L14, SNX10, SSPN, APOL4, IL4I1, PSMB10, GRINA, IRF1, TMEM51, BAK1, LRCH1, SMPD3, EIF5A, HEBP1, INAFM1, NTN1, TMEM205, TMEM63B, HBP1, DTNBP1, HIC1, VPS9D1, CAPNS2, CASP10, IFIT1, BNIP5, EHBP1L1, ACOD1, CLEC6A, EPG5, IFI35, TCL1A, ALPK1, C4B, CD38, PADI2, DRAM1, BBIP1, ARHGEF3, TYMP, CARD16, GABRR2, SCYL3, SFT2D2, CD53, EGR3, HSPA6, RHEBL1, SRBD1, LITAF, SLAMF7, MEFV, IFIT1B, CSF2RB, TMEM123, GRIP1, SLC12A4, WARS1, PGAP1, TLR3, CASP4, FHDC1, TLNRD1, TMEM140, SLC25A2, FAM194C, BRCA2, PABIR3, NT5DC4, PLEKHM2, NUCB1, NFE2L3, SRC, CYB561, HELZ2, EDEM1, ITGB8, FAM111A, ENPP2, AKR1A1, RILP, WDFY1, APOBEC3A, GRN, TMEM106A, WASHC2A, NFAT5, PLAAT4, PLEKHO1, CR1, PSENEN, BTN2A2, ATXN7, FAS, TGIF1, UST, LCAT, BST2, NXT1, ZFP36L1, TMTC2, RSAD2, TNFSF10, RPA4, CMTR1, BCL6, CTSO, P2RX7, FYB1, CCL3L1, IFIT5, DRAM2, STAP1, ZNF496, NIPSNAP3B, LRRCC1, ISG20, ACSL1, ATG3, STX17, IL1A, TMEM132A, TIMM10, PDLIM5, CMPK2, HLA-C, MTSS1, GAA, IFI16, GLUL, DUSP10, RBM43, LAG3, VRK2, NFKBIB, VOPP1, NEDD9, MYH15, TASL, SPRN, ACOT9, CCL20, TTC39A, SLC1A2, RFX5, SELENOP, CASP5, UBQLN2, FMO5, PRRT2, SGCA, PRUNE2, GBP3, RASSF3, KIFAP3, GIMAP2, VILL, SYNE2, FTH1, SCML4, GADD45B, HLA-DOA, TIFAB, ATP8B1, RTP4, TUT7, LY96, VNN1, BATF3, CCL3, MGAM2, HERC6, GIMAP8, LIPA, APOBEC3G, BEST1, EDN1, STOML1, MYD88, GPR157, MX2, BMP2, ZC3H12C, KLF5, MVB12A, PRRG4, USP6NL, LRRN3, CCL4L2, FCGR3B, ACSL5, DNMBP, IFITM2, PGLYRP3, ASCC3, CC2D2B, PXT1, EIF2AK2, CXCL9, CCL4, TRIM34, TRIM56, SIGLEC15, PLEKHM3, NAT8, JAK2, OAS1, OGFR, ADA, TRPS1, TMSB10, PDE4B, CD160, RUBCN, TTLL9, STAT4, P2RY14, PUS3, ZC3HAV1, CCDC194, TRIM5, USP27X, CREBRF, GNS, CFAP70, L3MBTL4, CTSH, SVEP1, TASOR2, SELL, DNAJA1, MS4A7, HERC5, LACTB, LRRN2, CFAP58, TAOK2, SLC31A2, FANCA, BHLHE41, DENND5A, GRAMD1B, BIRC3, ANO9, NR4A1, SLC30A4, RNF207, HLA-DRA, ZBED1, ROBO1, SPTA1, SLC25A47, TRIB2, HORMAD1, PCNX1, RHBDD1, TDRD7, MT2A, LILRB3, FRRS1, MOV10, BTN3A2, NFKB2, TNFSF13B, WDR86, BTN2A1, PLA2G4C, CD46, DIAPH2, NFKBIZ, PPM1K, CBLN3, IRS1, SESTD1, PRMT5, ACTA2, FXYD2, TRIM44, MCOLN2, VCAM1, TAF8, CCDC146, TBX21, CD33, HIVEP1, SOCS1, BLVRA, ANXA2R, AIM2, DLEC1, TMEM185B, MITD1, NLRC5, NR3C2, RGS1, FXYD6, AGRN, HLA-DOB, PALMD, MAP1LC3A, CPM, KDSR, TLDC2, NABP1, SHFL, SLC60A1, PPIF, SPATA13, C1GALT1, NPFFR1, HTRA4, SLC5A9, DMD, TFEC, PALM2AKAP2, PATL2, EBF4, C3, KPNB1, SMCO4, HM13, SP140, ZC3H3, SH2D4B, DDX60L, ADAMDEC1, ATF5, EBI3, MR1, GPR137, KCNN1, DYNLT1, REPS2, ACTR3C, BTN3A1, ABCA1, FGL2, CELF1, PDCD1LG2, TAMALIN, FARP2, KYNU, KLHDC8B, CASP7, PIK3AP1, SAMD9L, GLOD5, ABCG1, LGALS3BP, NIBAN1, IRAK2, PTGER2, NMI, PRPS2, PARP14, STAT2, KPNA5, NEURL3, AFF1, PEAK1, SMG1, CFAP97D1, FGD6, FAM110A, SHOC1, OR52P1, PML, FNDC3A, GSTK1, ARAP2, OR52N1, CRTC3, SGO1, DENND4A, OTUD4, OASL, NEDD4L, CCDC24, KLHL6, ACSM4, ANKFY1, MYCBP2, SLC18A1, NUAK2, CREG1, DAPK1, PSD, IFI44L, H3C6, CCDC134, HCAR3, HLA-DMA, TMEM263, CCDC9, MVP, SMIM14, TICAM2, IFI30, FRMD3, KLHDC7B, PIK3R5, MUC1, ZDHHC9, C12orf76, ANKRD22, UPB1, C4A, IL2RG, EPB41L5, MICB, TSEN34, CLEC2B, TNIK, RIGI, MYO16, PARP15, RERE, CXCL13, ACVR1, PTTG2, APOBEC4, PPA1, ITGA7, COLQ, EPHA4, HLA-A, GPR68, SLC6A12, XAF1, BRI3, TLR8, CASP1, RASAL2, APOA2, RAB24, MT1X, USP25, SLC12A7, IGFLR1, CYP4V2, RNLS, RIPK1, CYP2U1, VWA3B, SBNO2, KPTN, RAPGEF3, PILRA, LYN, HLA-B, RNF213, NPC2, SLC25A27, GNG10, SRSF12, TMEM272
